Gene lists read by software from the paper's tables and supplementary files (Rummagene). Names were converted to human gene symbols, whatever the organism studied; row order is not kept.

Genes (22): CAMK2G, CDKL3, CDK7, CDK5, CAMK2D, CAMK2A, CDK8, CASK, CDK11A, CAMKK2, CDKL1, CDKL5, CDKL2, CDK4, CAMK2B, CAMKK1, CAMK4, CDK2, CDK11B, CDK13, CDK9, CDK3
Column: jm4c01305_si_001.pdf-3-CAMK1G

Genes (26): EPHB3, ERBB4, PTK2, EPHA8, FGFR2, FES, FGFR3, ERN1, ERBB3, EPHB6, ERBB2, EPHA4, EPHB2, FER, EPHA3, EPHA2, EPHA5, EPHB1, MAPK7, EPHA7, EPHA6, MAPK3, EPHB4, FGFR1, MAPK1, MAPK15
Column: jm4c01305_si_001.pdf-6-EPHA1

Genes (11): MAP4K4, MAP4K3, MARK2, MAP4K2, MAP3K3, MAP3K4, MAP4K5, MARK3, MAPKAPK2, MARK1, MAPKAPK5
Column: jm4c01305_si_001.pdf-7-MAP3K2

Genes (17): PDPK1, PDGFRA, PIK3C2G, PAK5, CDK14, PAK3, CDK18, PAK4, PIK3CA, PDGFRB, PHKG1, PHKG2, PAK6, CDK17, PIK3C2B, CDK15, CDK16
Column: jm4c01305_si_001.pdf-8-PAK2

Genes (25): RPS6KB1, RIPK4, SBK1, SRPK2, STK33, STK39, SRC, STK16, ROCK2, STK35, STK36, SGK3, DSTYK, SLK, SRPK1, ROS1, ROCK1, SRMS, RIPK2, NUAK2, SGK2, SGK1, SRPK3, SIK2, SNRK
Column: jm4c01305_si_001.pdf-9-RIPK1

Genes (5): WEE2, WNK2, VRK2, WEE1, WNK1
Column: jm4c01305_si_001.pdf-10-VPS34

Paper: PMC11513890
